Paper: PMC5552098
Source: Rummagene, which extracts columns of genes from supplementary tables. Genes are given as human symbols even where the study used another organism, and not in the table's order.

Column: pone.0182908.s001.docx-0-Genes
Caption: The hazard ratio, p value, and confidence interval of hazard ratio.(DOCX)  Click here for additional data file
Genes (8): MARVELD2, PAEP, ATP23, ALPL, DCBLD2, ATP8A2, SCARA3, INHBB
